Paper: PMC4254151
Gene lists read by software from the paper's tables and supplementary files (Rummagene). Names were converted to human gene symbols, whatever the organism studied; row order is not kept.

Column: v1.xml-Table_1-Unnamed_1
Genes (23): PKLR, PFKP, PKM, TPI1, PFKFB4, HK2, PFKL, PGAM2, ALDOC, HK1, PGK2, GPI, PFKM, PGAM1, PFKFB1, GAPDHS, PFKFB2, ALDOA, ALDOB, GAPDH, HK3, PFKFB3, PGK1
